Paper: PMC5595435 (part 2 of 2)
Gene lists read by software from the paper's tables and supplementary files (Rummagene). Names were converted to human gene symbols, whatever the organism studied; row order is not kept.

Column: elife-26129-supp3.xlsx-H3K9me3_gene_peaks-H358-Unnamed_14
Caption: STAT1-, STAT3-, H3K4me3-, H3K9me3-, or H3K27me3-specific antibodies. We identified unfiltered 882 peaks of FXR1 (**Supplementary file 3**)  FXR1, FXR2, histone marks and STATs ChIP-seq peaks, distribution, and overlap analysis
Genes (830): SPATS1, ZFP42, PLXNA4, LCE5A, SHISA2, CNBD1, SORCS1, C8orf48, KRTAP6-2, TNR, PTPRD, TG, NXPE4, SLC9A2, MN1, OR4C15, C1orf94, TRAPPC9, NCKAP5, OR4S2, AGBL3, LRIG1, LPCAT2, FAM110C, CSMD2, NOS1, SLC17A6, CYTL1, SYN3, ENTREP3, GYPC, FGF12, DOK5, OR9Q1, FRG2B, OR5AK2, GALNT17, ADAMTS17, IRX2, OTX2, NNMT, MGAM, RAD51AP2, OR2T10, CTNNA2, SH3YL1, OR5B12, TENM1, TPST2, C20orf202, PDE10A, FAM110B, ABTB3, CA1, SEMA5A, FAT3, NRXN3, OR5D13, ATRNL1, TMEM252, KRTAP19-5, CSMD1, CHRDL1, FCRL5, RTL4, PLPP4, NLRP14, KRTAP19-2, OR5B21, SPRR2A, NCK2, KRTAP6-3, NMNAT3, HTR1A, BSX, ASIC2, FGD3, DRD1, OR5M3, STXBP5L, KCTD16, KRTAP19-4, C14orf132, CLK2, OR9G1, CDH4, VAT1L, STXBP6, PTPRN2, TCL1A, ENPP2, C5orf58, TBX3, LCE2C, ZNF679, WSCD2, SERPINA4, OR2T8, OR5M11, FLG2, FMO3, DYNLRB2, OR6C74, LCE1F, ASTN1, EVC, OR2G6, KEL, SPRR2E, KANK1, HEPH, CHRNA7, PRKN, PNLIPRP3, MSGN1, ZW10, PRIM2, OR2M7, GPR141, OR10W1, PACRG, PRSS58, KRTAP27-1, OR13G1, PNLIPRP1, LARGE1, CCL2, OR13C9, OR5T1, LCE1C, BDKRB2, GAS7, SYNDIG1, CA10, RORA, OR5M10, OR4F6, DMD, KPRP, SPRR1A, MS4A1, CD1E, CRTAM, EXOC2, CPVL, OR4D5, TENM2, ATP8A2, CYLC2, FAM47A, CCDC60, CACNA2D3, LAMA1, OR4C16, HAVCR1, MYH1, TMEM74B, SPSB4, OR5D16, SHANK2, OR8J3, TAFA4, KPLCE, RBP2, RGS7BP, RTN1, NUDT7, RGS6, C12orf42, KCNIP1, CDH13, SH3GL3, CCL1, POTEA, KRTAP20-4, KRTAP22-1, TRIML1, CCDC198, NELL1, HHLA1, MYCN, VSNL1, EBF4, C11orf87, KRABD5, SGCD, ZNF479, RTN4RL2, OR14C36, OR2L13, TRIM48, TSPYL5, CNTN6, DGKI, HS3ST3A1, PRSS37, ZNF716, DSCAM, CDH12, IGF1, FCRL1, CDYL2, LCE1D, MAGI1, SLC9A4, OR4F15, ROCK1, ARHGAP28, PRKCB, SULT1C3, OR10R2, OR5L1, DMRT1, OR4K13, OR5T3, CST2, SLIT3, LRRC55, MTSS1, ATP10A, OR2M2, SLC43A3, KRTAP13-3, OR10X1, INSYN2B, ZNF595, ADAMTS16, SSTR1, GABRB3, TAFA5, COL22A1, MYRIP, MS4A14, OR5F1, TM6SF1, AJAP1, COL4A6, DAAM2, ITM2A, CCL7, PGM5, MAGI2, MYH3, NCAM1, OR6F1, RALYL, OR5B17, PRG2, GLYATL1, CRMP1, AGBL1, TBX5, CLEC14A, OR5M9, CLDN8, ADAMTSL3, MGAT5, OR6K2, TPK1, NALF1, RNF20, TAS2R1, OR10G8, OR13D1, GLYAT, ANKFN1, KRTAP21-3, OLFM4, PCSK5, TMTC1, TBC1D19, RHOJ, MROH9, FBXL7, PCDH19, CBLN4, LRRTM1, CCDC172, IL5RA, OR2M4, OR8U3, PIRT, CD1C, DCX, ZNF707, PCSK2, CLSTN2, HSPB8, AHRR, PAX1, MC3R, MS4A3, CNTNAP5, FRG1, DEFB115, OR2T3, LHFPL1, TRPV6, HS3ST2, TSNARE1, LCE3B, SORBS2, OR4L1, TMEM132E, LRTM1, L3MBTL4, EDN3, GREM2, ANKK1, SNTG2, MS4A12, KIF6, OR8J1, SNRPN, MYH13, CPE, SLC35F1, PNLIP, OR5D14, SLC2A9, NXPE2, THSD7B, KIAA1217, FBXO21, CST5, PLD5, BCL11B, MYH8, EFCAB6, SERPINA12, DPF3, KRTAP26-1, OR6Y1, OR2T4, PRDM4, OR2T6, KRTAP19-7, DCC, GRIN3A, FCRL3, RXRG, GABRG1, OR11L1, OR14I1, PTGER3, PAH, CHRM2, OR6T1, LHFPL3, SLC5A7, KRTAP21-1, KRTAP20-3, GRIA1, PHACTR3, SPRR1B, TRIM32, CST1, DNAH9, SSTR4, MAP2K3, ASTN2, SRRM4, OR4K2, OR2T34, KCNA3, OR2T33, KRTAP8-1, OR8H3, OR5AS1, KAZN, FAM78B, OR10G9, OR8D4, OR2T11, MYH4, GABRG2, OR5L2, KRTAP13-2, LDB2, OR5W2, KLHDC7A, NMUR2, ADCK1, IRX6, ZBBX, MINAR1, KRTAP11-1, ST3GAL1, CLEC5A, UNC5D, PTN, GPHN, TMEM200C, PIP, REG3G, CNTN3, SMC2, SLC24A3, KCNQ3, OR5M8, NUBPL, REG3A, OR2T12, OR5D18, CES1, HS3ST4, KRTAP23-1, HS6ST1, APBA2, GRIN2A, OOSP2, KRTAP13-1, SPRR4, OR10Q1, OR1S1, FCRL2, TRPC5, CA2, KRTAP22-2, RYR2, HMGB4, GABRB2, KCNN2, ADAMTS9, SERPINA5, OR14A16, GABRG3, KCNS3, ELAVL4, MYO18B, EPHB1, TMEM273, CNTN4, C8A, TMEM71, OR13F1, DLG2, LMX1A, TRIM58, CTSG, GRIK1, NTM, MYT1L, SGPP2, SCAMP3, OR6K3, OR8H2, CCL13, LCP2, TIMD4, PRR20E, SLA, KRTAP19-1, RSPO2, NLGN4X, DHRS2, DAB1, KIRREL1, WWOX, FSHR, OR4C46, BDKRB1, IRX1, SLC1A7, MS4A2, LRRC30, DUSP22, OR5I1, EPB41L3, MSX2, GABRA5, GRID1, ZNF215, KCNU1, TNP1, GALC, SLC12A1, LCE2A, KCNK9, RNF180, ADAMTS18, OR5B3, OR6N1, CACNG3, GUCY2F, SLC8A3, LDLRAD4, CES5A, OC90, AKAP6, TSHZ2, KRTAP19-3, MS4A6E, KRTAP24-1, ZFAT, SPATA18, SALL1, NCOR1, ADCY8, OR10Z1, CTNND2, SMCP, PAPPA, ARHGAP6, OR1S2, SCO1, APOB, OR2G3, OR8U1, OR4A5, OR13C2, EML5, LCE6A, DOCK2, CNTN5, OR10S1, MPPED2, PGAP4, NKX2-2, KLKB1, OR8K1, OR2T29, PBX1, ZNF618, LCE1E, SMIM12, PLCL1, AFF3, IVL, TP53TG3B, SNTG1, OR2L2, SERPINA9, TMPRSS5, TRPV5, GRM8, HRNR, CBLN1, CRCT1, LCE4A, USP28, PTPRT, OR2T27, LCE3D, ZNF521, SV2C, PREX2, CLDN17, KRTAP15-1, POM121L12, PODN, SLC35F4, ZC4H2, MYOCD, SERPINA3, OR4M1, MAGEL2, TRIM42, KSR2, FOXN3, XKR4, OR8H1, CD1A, GRAMD1B, CFAP90, RNF144A, KRTAP19-6, OR6X1, PAK3, ZNF214, OPCML, OR2M3, NXPE1, OR10J1, JAM3, DNAAF11, FAM135B, COL4A5, AR, SCNN1G, INPP4B, MS4A8, PHACTR1, PHF20L1, DEFB131A, LCE3A, NRG3, WDR33, CLEC3A, ZNF536, OR8K3, MTUS2, RELN, C16orf78, PDE4D, ST6GAL2, RBFOX1, SERPINA11, TAFA1, ZNF623, PTPRM, OR5M1, CADM1, KCNMB1, XYLT1, WDFY4, SDK1, JHY, OR2M5, KRTAP20-2, RALGAPA2, HTR3B, OR4A16, NPAP1, OR5B2, LCE3E, AKAIN1, PELI2, PDZRN3, CACNA1C, LCE2D, ST8SIA2, SGCZ, ZNF667, UBE2M, PCDHB15, SPTA1, ANKRD30A, CREB5, KRTAP20-1, SNURF, GLB1L3, OR4A15, FREM3, MS4A4A, MYH2, KCNB2, SORCS3, GRXCR1, SPATA6, IGSF21, GCSAML, SOX14, GABRA1, PDYN, CNTNAP2, SEMA6D, JAKMIP1, OR10AG1, CYP4V2, OR2T1, PPP3R2, OR9I1, ZNF678, FOXI1, ARMH4, ANKRD30BL, MS4A13, OR5AN1, LCE1A, CALN1, TMEM132C, OR2L8, OR6P1, SPRR2B, KCNJ12, OR9G4, KRTAP13-4, OR6K6, OR8K5, CTXN2, ZP4, OR5AP2, DMRT3, OR10K2, FCRL4, REG1A, RBFOX3, RGS7, TMEM163, TSPAN7, BNC1, KCNH5, MS4A5, LRMDA, ZNF268, TMEM132D, FLG, BEND5, OR5AR1, OR4N2, TPO, FRMPD4, HS6ST3, OR2T2, PDPN, OR4C11, EVC2, DMRT2, UBASH3B, OCA2, OTUD7A, CD5L, LCE2B, PAK5, ASCL1, ZBTB14, SYT9, TRPM1, GRIK3, OPHN1, OR5J2, ASCL4, TTC12, OR4Q3, LCE1B, AUTS2, OR10K1, SEZ6L, ZNF583, KRTAP6-1, TRIM51, C6orf118, STK32B, CACNA1E, SLC5A9, OR5T2, OR13C4, LRFN2, ZDHHC15, MS4A7, ARHGEF9, OR1C1, CNMD, SPOCK1, SDC2, SPRR3, UNC13C, CAPN6, CA3, KHDRBS3, C7orf33, F13A1, OR2L3, RIT2, GLYATL2, UBE3A, CYRIA, XKR3, NTRK3, OR2AK2, ZNF721, SPATA19, ZNF423, SERPINA6, ALOX5, GBA1, PRKD1, OR6M1, GGTLC1, HNRNPA1, DOCK8, OR2G2, EDA, OR4K5, ZNF202, ADCY2, SHISA9, CD1B, BRDT, OR13C8, CHST10, OR8I2, TPTE, FCER1A, AMPH, DPP10, SCN3B, NEO1, CD1D, OR6N2, TENM4, OR4C6, TRPC7, KRTAP21-2, ARPP21, AGBL4, SH3RF3, OR9A4, KIRREL3, OR9Q2, OR10T2, C8orf34, GRIK4, DPP6, ZNF804A, MOBP, SPRR2G, PYHIN1, OR10G7, TBX15, SPRR2D, TRPM3, DRD2, MOCS1, CCL8, TMEM132B, SETBP1, IL1RAPL1, MS4A6A, LRRC4C, TMEM225, ZBTB16, IGSF9B, LONRF2, OR13C5, CCL11, KIZ, PRDM2, CMKLR1, NDN, ARHGAP44, KRTAP25-1, ALK, ICE1, REG1B, MNDA, OR13C3, OR10G4, CCDC85A

Column: elife-26129-supp3.xlsx-H3K9me3_gene_peaks-H358-Unnamed_18
Genes (821): OR2T4, ZNF215, TRPC5, TP53TG3C, KPRP, KLKB1, OR2M7, SLC35F4, TENM1, LOC124903372, PAH, OR13G1, OR8J3, PRSS37, ZNF214, ZNF707, COL22A1, CLDN17, KHDRBS3, TMEM273, BNC1, UBE2M, SSTR4, MS4A14, KRTAP21-2, GLB1L3, TIMD4, ASIC2, ZNF202, MS4A1, TSHZ2, MYH2, MS4A2, GLYATL1, KRTAP19-7, HTR3B, LCE3E, SLC5A7, DNAH9, TMEM132B, RIT2, GRIN2A, PBX1, SPOCK1, C8orf34, RGS7BP, OR4C15, ENPP2, LARGE1, OR2G6, DAB1, CA10, KRTAP20-1, DHRS2, CST1, LCE2C, GABRA5, OR5B3, GABRG1, OR6P1, OR6X1, SLA, OR9A4, RBFOX3, CYRIA, ZNF583, SPRR1A, FAM135B, PGM5, GRIK3, ADCY8, TMPRSS5, IVL, GLYAT, SHISA2, ADCK1, SPATA6, OR4K13, TG, CD1D, OR2M3, CBLN4, DOK5, ADAMTS17, TRIM32, SLC35F1, DMRT1, ZBBX, OR9Q1, SNTG1, MSGN1, DEFB131A, OR8H3, DRD2, NXPE4, ICE1, ZNF678, PTGER3, CST5, FREM3, STXBP6, OR5AN1, NKX2-2, OR6F1, LMX1A, FBXL7, GRIN3A, WSCD2, SDC2, PACRG, PRKCB, MPPED2, FCRL4, KRTAP15-1, OR6Y1, MAP2K3, ST3GAL1, LDLRAD4, LCE2D, OR10K1, OR5T3, KSR2, GRIA1, USP28, LRMDA, LAMA1, GRAMD1B, SPRR2D, OR10W1, TENM4, KCNQ3, OR4C46, HHLA1, CCDC198, CACNG3, LCE1F, ASTN2, PCSK5, OCA2, FRG2B, CCL11, DGKI, APOB, OR6N1, NNMT, LDB2, SLC9A2, CNTNAP5, RALGAPA2, FGD3, KCNB2, CCL8, IL5RA, RNF180, OR2T6, MAGEL2, MAGI1, RBP2, DRD1, DAAM2, C16orf78, FCRL1, OR1S2, LCE1D, PHF20L1, DYNLRB2, TRPV6, FAT3, KRTAP19-2, KRTAP25-1, OR5B12, SLC12A1, KRTAP19-3, KRTAP8-1, INPP4B, ANKRD30BL, HS6ST3, OTUD7A, OR5AK2, OR8J1, KRTAP19-5, OOSP2, KRTAP13-2, ADAMTS18, SPSB4, OR8D4, DCX, LCE1C, TMEM163, FRG1, CLEC5A, KCNK9, SLIT3, C5orf58, PLPP4, RYR2, FMO3, OR2M4, FBXO21, C20orf202, OR10J1, TBX3, MS4A7, ST8SIA2, ZNF679, CHRNA7, OR6K6, OR4F15, FOXN3, ZNF721, CALN1, ZNF667, F13A1, KCNMB1, OR2T8, EPHB1, CPE, OR2L3, ZNF536, XKR3, PDE4D, PRR20E, CCL2, TRIM48, CMKLR1, TPK1, OR5D18, ZNF618, FCRL3, CBLN1, HS3ST4, KRTAP20-2, LCE5A, CDH13, CFAP90, STK32B, KCNU1, OR2T27, AR, CD1E, PELI2, MYH8, KIRREL3, GCSAML, ASCL1, SYT9, NLGN4X, PRKD1, ZBTB14, FGF12, GLYATL2, BRDT, CNTN5, RELN, NXPE2, DPP10, IRX6, IL1RAPL1, OR10S1, IGSF9B, RAD51AP2, SCAMP3, OR13C9, LRTM1, SMCP, PLXNA4, MTSS1, SMIM12, KCTD16, NCK2, OR4A5, SNTG2, TMEM132C, DPF3, XKR4, SETBP1, AKAIN1, LCE4A, RBFOX1, NMUR2, OPCML, MS4A8, AGBL4, AUTS2, LRRTM1, L3MBTL4, LCE2B, NCKAP5, OR6K2, SGCD, UBE3A, CCDC85A, INSYN2B, SLC5A9, LRIG1, OR10G7, PCDHB15, SPTA1, PREX2, PTPRT, LCP2, FAM110B, SPATA18, KIZ, CLK2, PAK3, OR9I1, BEND5, ARHGEF9, KLHDC7A, CCL1, GABRA1, NOS1, SHISA9, OR4S2, KIF6, LCE6A, KRTAP6-2, ZP4, ARPP21, TMEM200C, OPHN1, CLEC3A, ENTREP3, ADAMTS16, OR11L1, MOBP, SORBS2, PDZRN3, LRRC55, AMPH, GREM2, GRIK4, TRIML1, JHY, CD5L, TMEM132D, OR5AR1, OR2M5, SPRR2A, GAS7, CCDC60, TBC1D19, UNC5D, NMNAT3, CADM1, MN1, SNRPN, PGAP4, HAVCR1, KEL, CDH12, CNTNAP2, CDH4, FRMPD4, CHRDL1, LCE1B, PODN, SCO1, OR14A16, MARCHF11, SLC2A9, CHRM2, MNDA, SLC17A6, RALYL, CYLC2, OR6M1, ARMH4, C7orf33, OR5I1, POTEA, UNC13C, FLG2, SPATA19, CACNA2D3, TAFA1, PLPPR1, TSPAN7, SEMA6D, KRTAP26-1, CSMD1, TMEM132E, RGS7, DLG2, DMRT2, KRTAP6-1, NCOR1, ASCL4, KRTAP11-1, ALK, CNTN4, DNAAF11, CA1, MGAT5, ZNF423, MS4A5, OR4N2, ROCK1, REG3G, OR10T2, MYH3, EDA, KIAA1217, TAS2R1, HTR1A, PRDM2, CCL13, MGAM2, OR13D1, PYHIN1, OR10Z1, CAPN6, KRTAP13-3, NPY4R, SPRR3, CACNA1E, HNRNPA1, TRPM3, PDPN, C1orf94, CDYL2, ALOX5, SPRR1B, OR10Q1, CSMD2, LCE3D, GABRG2, AJAP1, WWOX, SERPINA9, PCDH19, CD1B, POM121L12, C8A, OR4Q3, ITM2A, HS3ST2, ZBTB16, PHACTR3, TSNARE1, GABRB2, PLCL1, ARHGAP28, KRTAP19-1, NTM, KRTAP21-3, PTN, MSX2, THSD7B, ARHGAP44, GUCY2F, OR2T1, BDKRB2, SPRR2B, DOCK8, KAZN, TTC12, RTN1, OR6K3, DOCK2, FAM47A, OR2L13, OR2L2, PTPRD, PDE10A, OR5B17, OR13C4, AKAP6, PRIM2, OTX2, OR2T3, LCE1E, MYOCD, BSX, LRRC4C, ATRNL1, OR10K2, NALF1, NDN, FLG, REG3A, OR8H2, REG1A, ANKFN1, SLC24A3, OR5B21, TCL1A, OR5M8, OR6C74, CTXN2, OR2T12, CHST10, C14orf132, EML5, ZFP42, RTN4RL2, KRTAP19-4, OR14C36, HEPH, GRID1, COL4A5, CA3, ANKK1, IRX1, SOX14, OR8K5, LCE3B, OR2G2, TPST2, OR5AS1, OR8I2, OR4C11, PNLIPRP3, EDN3, KRTAP20-4, SPRR4, KRTAP22-2, KRTAP21-1, SPRR2E, CTSG, MYH13, RXRG, KCNIP1, SLC8A3, TRPM1, EXOC2, EVC2, KCNJ12, MS4A6E, RHOJ, TRPC7, SRRM4, LCE2A, KRTAP22-1, CD1A, MS4A12, OR2T2, TBX5, OR13C8, OR5B2, SMC2, PAPPA, OR2G3, SGCZ, CLDN8, AFF3, MS4A6A, ZNF268, MOCS1, CPVL, SCN3B, PAX1, TMEM74B, SCNN1G, HMGB4, KRTAP13-1, HS6ST1, DSCAM, OR9G1, PRDM4, ZDHHC15, SPRR2G, OR5T1, SHANK2, BCL11B, CCL7, AGBL3, TRIM51, CNMD, SGPP2, OR4A15, CST2, OR10G8, MROH9, LONRF2, HSPB8, TMTC1, TAFA5, APBA2, MYCN, MINAR1, CD1C, PIRT, GPR141, DPP6, SEZ6L, FOXI1, WDFY4, GGTLC1, RNF20, KCNA3, CRTAM, TMEM225, MGAM, NELL1, SLC9A4, FCRL2, OR4K2, OR5M9, LHFPL3, IRX2, PPP3R2, OR6T1, CPQ, WDR33, CREB5, SERPINA12, SORCS3, KRTAP19-6, GALNT17, KIRREL1, FCER1A, KCNN2, OR5M10, ZC4H2, FSHR, OR4D5, SYNDIG1, IGSF21, MS4A13, EVC, OR5M1, TRPV5, PIP, OR5J2, OR4A16, TAFA4, OR5AP2, OR13F1, SEMA5A, KRABD5, SERPINA3, SDK1, TRIM58, OR4C6, XYLT1, AHRR, TENM2, ZNF623, GYPC, OR4F6, OR2T33, KRTAP13-4, OR10G9, PCSK2, PRKN, ASTN1, CTNND2, SLC43A3, PDYN, KRTAP23-1, ATP10A, ZW10, REG1B, CTNNA2, TNR, NRG3, MS4A4A, TMEM71, MYH1, EPB41L3, CES5A, C6orf118, BDKRB1, GRXCR1, CLEC14A, LRRC30, OR1C1, SULT1C3, GBA1, NRXN3, RSPO2, NCAM1, MAGI2, CACNA1C, ADAMTSL3, OR5W2, FAM78B, CYP4V2, SH3YL1, OR4L1, PNLIPRP1, OR14I1, DMRT3, PTPRN2, OR9G4, DMD, UBASH3B, TRIM42, SALL1, SV2C, DCC, ADAMTS9, OR6N2, PLD5, CNTN3, KCNH5, TMEM252, CA2, ZNF804A, LHFPL1, CNTN6, LCE3A, MYT1L, ATP8A2, SSTR1, OR5L2, NPAP1, LCE1A, SERPINA6, RGS6, VSNL1, STXBP5L, SORCS1, MYO18B, C12orf42, OR2AK2, SLC1A7, JAM3, GPHN, MTUS2, OR10G4, HRNR, MYRIP, OC90, OR13C3, RTL4, OR5D16, CRMP1, OR5F1, NTRK3, PAK5, TNP1, ARHGAP6, SERPINA4, PTPRM, SERPINA5, CRCT1, HDGFL3, ZNF521, VAT1L, FCRL5, OR5M3, OLFM4, OR2T34, TRAPPC9, OR10R2, CLSTN2, JAKMIP1, KRTAP24-1, RORA, OR9Q2, KPLCE, MC3R, KANK1, IGF1, PRG2, OR8U1, OR2M2, SH3GL3, EBF4, C11orf87, ST6GAL2, TM6SF1, DEFB115, TSPYL5, FAM110C, NUDT7, GRM8, OR2T29, ZNF479, ELAVL4, NLRP14, OR8K1, CES1, MS4A3, NUBPL, GABRG3, KCNS3, ZFAT, GRIK1, KRTAP6-3, PHACTR1, OR10AG1, ZNF716, SERPINA11, RNF144A, KRTAP20-3, SYN3, OR4M1, NSG2, ADCY2, TBX15, ABTB3, C8orf48, GALC, EFCAB6, OR5T2, KRTAP27-1, LPCAT2, LRFN2, SH3RF3, CCDC172, GABRB3, OR4K5, NXPE1, OR5M11, OR5D14, DUSP22, OR8H1, NEO1, PRSS58, CNBD1, OR2T10, CYTL1, TPO, HS3ST3A1, ANKRD30A, COL4A6, PNLIP

Column: elife-26129-fig5-data1.xls-Figure_5E-Unnamed_1
Caption: Source data for Figure 5
Genes (8): GAPDH, GLI1, NPAS3, ARID1A, TRAPPC9, SSBP2, GOLM2, CITED1

Column: elife-26129-fig5-data1.xls-Figure_5J-Unnamed_0
Caption: Source data for Figure 5
Genes (6): NPAS3, TRAPPC9, SSBP2, GOLM2, FXR2, ARID1A

Column: elife-26129-supp4.xlsx-OverlapGene-Unnamed_1
Caption: 1000 bp downstream of TSS (p<1×e−5). (B) Average profile of FXR1, STAT1, STAT3, and H3K**4**  Table S4-GO pathway analysis of FXR1-H3K4me3 or FXR1-STATs overlapped or non-overlapped ChIP-seq target genes in H358 cells
Genes (386): ENO2, SLITRK3, ALCAM, SLC25A21, SYN2, TMEM127, CLMP, CCDC141, MEMO1, FN3K, SGTB, ZNRF3, GLIPR1L1, RALGAPA2, UBC, LRFN5, TSGA10, KIF13B, SGMS1, TMEM248, KDSR, ANKRD36C, DAB1, SH3BP2, BCL9, PTPRH, ZRANB3, SEMA6A, MSANTD4, DENND2A, CTNNA2, ATF7IP, NDUFA10, RNF224, SNX16, CYP2R1, SYNPO2, RTEL1, CDYL2, CXXC5, PHLDB2, POFUT3, NFATC4, MDGA1, MAML3, PTPN4, SLC1A3, DAB2IP, LRATD2, FUT1, SYT5, GPC4, CITED1, GRIK1, RGS3, NUMA1, FUT8, NHS, GOLM2, IL16, CDK14, LMNA, MAGEA12, PTEN, IQGAP2, REDIC1, LNPEP, AFG2A, AK5, KRTCAP2, TSC22D3, SLC39A6, HSPBP1, HNF4G, ETFA, RAP2A, RAD51B, SIK3, BPNT1, PPP6R1, IMMP2L, GPR107, SLC4A10, GCLC, TLE3, KCNU1, PDE1C, FPGT-TNNI3K, ENTREP3, FBXO16, LEPROTL1, MFAP3L, DLAT, ACTR3, PDE8A, MACROD2, ZNF212, NSD2, FKBP14, EMX1, SLC9D1, MCC, FADS2, PGRMC2, TDRD9, STX6, CDC42EP3, GLI1, NEDD4, ARHGEF11, RALGPS2, YLPM1, PFDN2, KLHL13, TBCD, AIFM1, CDH18, INSR, DDX59, DPY30, CRB1, FRYL, DDR2, PLCB1, LIPC, BRINP3, CSAG1, CNTN5, PDXK, LRRC7, MAST1, WWOX, PLCH1, FZD3, ATN1, GRM5, CDH10, ZFPM2, USP3, KDM4C, DIXDC1, ZNF34, CYP1A1, TM9SF2, BAZ2B, PCNX2, ASTN1, NBEAL1, PLEKHA8, INTS4, CAMTA1, TRIP4, EPGN, FILIP1, DIPK1A, KIFC3, ADAMTS3, POLD4, CADPS, NOTCH3, RPL5, VSTM2A, TBC1D1, LSR, EML2, FAAH, FGF21, RNF208, STPG4, DPP8, SLAIN1, PLCXD2, H2AC17, DDC, HEATR6, ZBTB20, NKAIN3, FER1L5, RPS19BP1, UNC80, KLHDC9, FAIM, ELP2, CCDC85A, IGF1R, NDOR1, ZMYM3, NR5A2, SPRED2, PRDM15, TRAPPC9, TOGARAM1, INTS10, NFAT5, SYTL1, EYS, TUT7, TRIO, MDGA2, CENPU, ERG, IPMK, CCSER1, ITGB1BP1, ZNF827, CPLANE1, KANSL3, MIPOL1, SSBP2, IDO2, CISD1, EPS15, ZBTB7B, NFKB1, TRIM46, GLB1L3, ZNF280D, ANAPC4, MTMR11, SLC28A1, DLG2, KCNIP4, PTMA, IARS2, SYT7, SHB, MGLL, PLS1, RBPJ, LAMB2, KLLN, DNAH14, SRCIN1, ADPRH, MEX3A, ZBBX, ASTN2, ARID1A, SLC2A1, SOX5, ZNF568, ARB2A, ATXN10, VXN, RPL26, DNAJC11, RTBDN, TGM2, EBF2, PAPPA2, FBN2, INHBE, APBB2, COMMD10, ZNF804A, ARHGEF3, RBM25, ATP2C1, PLA2G6, ARPC5, PSMD1, SHROOM3, ARHGAP20, TJP3, ZCCHC14, PIGM, INO80C, E2F6, USP15, PPM1L, PLEC, GLCE, FAM241A, RPL8, NR2F1, COA1, BAIAP2L2, YARS1, ADGRL2, COL6A5, PSPC1, PLD5, TNNI3K, AGAP3, TRIM55, LRRC3B, MNT, PCLO, LGR5, NPHP1, CPQ, CSMD3, SLC45A4, PDE4D, GBP3, PLCL1, DGKB, SCAMP1, UBE3A, OSGIN1, UGGT2, TAF2, ZNF792, RPTOR, CAPN2, KCNB2, DNAH2, MYCBP2, SLX4IP, PTPRR, RPAP3, GPHN, KDM6B, SLCO3A1, ZNF33A, TRNAU1AP, LRRC66, WDR70, ARX, PRRC2C, NAV2, ANXA2, WWP1, DNAH17, GALNTL6, PITPNM3, CNTN1, INPP4B, CASZ1, CAPS2, KIF16B, RAP2B, MYOF, NELL2, UNC5D, GBA1, MICOS10, ARHGAP10, AGAP1, ZBTB41, PAXBP1, MKKS, KLF12, MECOM, HS6ST3, LSAMP, TOX, H2BC17, NSUN7, ZNF462, KRT8, BCAR3, COLEC10, PCDH9, CNTNAP4, RALYL, CYSRT1, LRRC1, SMARCD2, H3C12, ACOX2, ADGRL1, KCNJ4, STX12, NCKAP5, FOXP2, FA2H, AP3B1, SLC2A13, PADI1, OTUD7B, ZFYVE26, NMNAT2, XIRP2, SEMA3A, RNF114, PPP2CB, SLMAP, EXT1, PPM1E, MICOS10-NBL1, NPAS3, PDE1A, FNBP1L, CPSF3, MYO7A

Column: elife-26129-supp4.xlsx-OverlapGene-Unnamed_3
Genes (62): MAGEA12, ANKRD30B, OTOP1, GLYAT, DPP10, SYT5, BPNT1, CNTNAP4, MSANTD4, SLAIN1, LMX1A, ZNF212, COMMD10, SGTB, UGT2A2, MICOS10, BAIAP2L2, IARS2, PREX2, CYP1A1, ARX, IL16, CSAG1, MYO7A, ERG, ZNF33A, HS6ST3, GLB1L3, UGT2A1, RAP2A, KRTAP7-1, CASZ1, IPMK, KCNU1, ANKRD36C, CDK14, SLC39A6, CCDC85A, LGR5, CISD1, ADGRL1, TACR3, CTNNA2, LRRC66, SHE, KCNB2, ELP2, NBEAL1, OR4K17, ASTN2, UNC80, NTM, CNTNAP5, ATF7IP, ZNF568, EBF2, GLCE, OR5AS1, ARPC5, GABRG3, ZNF804A, SLC1A3

Column: elife-26129-supp4.xlsx-OverlapGene-Unnamed_4
Genes (24): LRRC3B, KRTCAP2, TOGARAM1, CITED1, AGAP3, GLIPR1L1, NDUFA10, MYCBP2, RALGPS2, CYP2R1, CAPS2, ZMYM3, PRDM15, RBM25, FBXO16, PSMD1, AP3B1, FZD3, FAM241A, GPR107, CPLANE1, KLLN, RPL5, PTEN

Column: elife-26129-supp4.xlsx-OverlapGene-Unnamed_5
Genes (71): DGKB, NPHP1, H3C12, FKBP14, LAMB2, GPC4, NELL2, DDC, LRFN5, LRRC7, MROH2B, PPM1E, TM9SF2, PLS1, SLITRK3, STPG4, EML2, TBX4, PHLDB2, NCKAP5, PLCXD2, MYOCD, UGGT2, TDRD9, PLD5, KIF13B, H2BC17, ATP2C1, GRIK1, PLEKHA8, ADPRH, VSTM2A, ASTN1, FBN2, ZBBX, PLCL1, REDIC1, PIGM, IDO2, ARHGEF11, EYS, ZBTB41, STX12, PTPRR, TSGA10, MEX3A, DPP8, CRB1, XIRP2, MDGA2, BRINP3, DDR2, FILIP1, ARHGAP20, CNTN5, IQGAP2, H2AC17, SLC2A13, PCNX2, ZNF792, SYN2, EMX1, PDE1A, UNC5D, PLA2G6, ATN1, CDH10, RPAP3, CADPS, ENO2, NMNAT2

Column: elife-26129-supp4.xlsx-OverlapGene-Unnamed_6
Genes (248): PGRMC2, RNF114, FAAH, TAF2, DPY30, MEMO1, UBE3A, RPTOR, PPP6R1, UBC, RAD51B, LSR, ARHGAP10, KDM6B, LEPROTL1, AK5, NOTCH3, INPP4B, LRATD2, FAIM, MNT, GLI1, TMEM248, NR5A2, GCLC, SH3BP2, ATXN10, ZFPM2, FADS2, ZNF462, PPM1L, DLAT, SLC28A1, PCDH9, ZCCHC14, MAML3, SLC25A21, FGF21, INTS10, OTUD7B, EPGN, NSD2, HNF4G, KIFC3, FER1L5, LIPC, LMNA, MAST1, ARID1A, SSBP2, NR2F1, NHS, MYOF, LNPEP, ADGRL2, EPS15, PLCB1, YLPM1, FPGT-TNNI3K, CXXC5, ENTREP3, KDM4C, KDSR, RGS3, PLCH1, ZNF827, SCAMP1, ANAPC4, INO80C, ALCAM, FN3K, CDH18, DENND2A, AIFM1, SLCO3A1, SIK3, ZFYVE26, ZNF34, ZNF280D, DNAH2, FNBP1L, KIF16B, NFATC4, PTPRH, AGAP1, TRAPPC9, POFUT3, CCSER1, LRRC1, PAXBP1, POLD4, SGMS1, PDE1C, MICOS10-NBL1, IGF1R, APBB2, CSMD3, ETFA, TRIO, MACROD2, TSC22D3, E2F6, PCLO, SLC2A1, SMARCD2, OSGIN1, CAPN2, SHROOM3, TRNAU1AP, CDC42EP3, SNX16, DNAH14, PSPC1, FA2H, PPP2CB, MCC, KLF12, DLG2, CLMP, ANXA2, NEDD4, CYSRT1, WDR70, RPS19BP1, ARHGEF3, YARS1, NAV2, SLX4IP, ZRANB3, KLHL13, GBA1, ZBTB20, STX6, FOXP2, PRRC2C, WWOX, TBCD, MGLL, RNF208, SOX5, NFAT5, TRIP4, BAZ2B, KLHDC9, PFDN2, GOLM2, ARB2A, HEATR6, USP15, GRM5, LSAMP, BCL9, ZBTB7B, SLC45A4, SLC9D1, RAP2B, KCNIP4, PAPPA2, RPL26, CPSF3, WWP1, TOX, COA1, NSUN7, SEMA3A, CPQ, SLC4A10, KANSL3, TNNI3K, INHBE, PITPNM3, MFAP3L, PDXK, KRT8, INTS4, TMEM127, ACTR3, TRIM55, BCAR3, NUMA1, GBP3, NFKB1, DNAH17, GPHN, AFG2A, RTBDN, VXN, MKKS, RTEL1, DNAJC11, SPRED2, DDX59, RNF224, PDE8A, NPAS3, COLEC10, DIPK1A, SYNPO2, TRIM46, FUT8, TLE3, TUT7, CCDC141, CAMTA1, ZNRF3, SYT7, MECOM, CENPU, ACOX2, PTPN4, PDE4D, FUT1, NDOR1, MIPOL1, ADAMTS3, INSR, RALYL, PADI1, IMMP2L, SEMA6A, PLEC, SYTL1, EXT1, TBC1D1, CDYL2, KCNJ4, DIXDC1, RALGAPA2, USP3, FRYL, HSPBP1, TGM2, PTMA, ITGB1BP1, MTMR11, DAB1, CNTN1, COL6A5, GALNTL6, SRCIN1, RBPJ, SLMAP, TJP3, RPL8, SHB, DAB2IP, NKAIN3, MDGA1
